Gene lists read by software from the paper's tables and supplementary files (Rummagene). Names were converted to human gene symbols, whatever the organism studied; row order is not kept.

Genes (9): GBA1 LRRK2 MANF NRXN2 PINK1 PRKN SLC6A3 SNCA SNCAIP
Column: sj-docx-2-pkn-10.1177_1877718X261457797.docx-2-Gene_symbol

Paper: PMC13579119
